Source: Rummagene, which extracts columns of genes from supplementary tables. Genes are given as human symbols even where the study used another organism, and not in the table's order.

Genes (10): NSD2, NOTCH2, NOTCH1, BIRC3, ATM, UBR5, TRAF2, TP53, CCND1, KMT2C
Column: oncotarget-07-58638.nxml--Genes
Caption: The somatic mutations and epigenetic lesions in MCL are summarized in Table **1**  Recurrent gene mutations among patient cohorts and their frequencies in mantle cell lymphomaATMCCND1TP53MLL2MLL3TRAF2NOTCH1WHSC1BIRC3NOTCH2UBR5

Paper: PMC5295458
